Paper: PMC8488710
Source: Rummagene, which extracts columns of genes from supplementary tables. Genes are given as human symbols even where the study used another organism, and not in the table's order.

Column: jitc-2021-003464supp003.xlsx-Luminex-Cytokine_Chemokine
Genes (21): IL3, CXCL10, IL27, CCL11, IL31, IL5, CXCL5, IL18, LIF, CCL7, IL4, IL9, IL13, IL6, CCL4, CXCL1, CCL5, CCL2, CCL3, IL22, CXCL2
